Paper: PMC6780288
Source: Rummagene, which extracts columns of genes from supplementary tables. Genes are given as human symbols even where the study used another organism, and not in the table's order.

Column: jcm-08-01447.nxml--Biomarker
Caption: IPF diagnostic tools, to elucidate IPF development and to identify promising IPF drug targets (**Table 3**)  Summarizes the main roles of the major lung mucins in IPFSecreted Mucins-Gel-FormingMUC5BMUC5ACTransmembrane MucinsMUC1MUC4MUC16
Genes (9): CCL18, CHI3L1, LOXL2, MUC1, MUC16, MUC5B, TLR3, TLR9, TOLLIP

Column: jcm-08-01447.nxml--Mucin
Genes (5): MUC1, MUC16, MUC4, MUC5AC, MUC5B
